Paper: PMC7591108
Source: Rummagene, which extracts columns of genes from supplementary tables. Genes are given as human symbols even where the study used another organism, and not in the table's order.

Column: v1.xml-Table_1-Gene
Genes (15): TOMM40, SLC24A4, NFIC, ABCA1, RAB10, APP, EPHA1, LRRC37A, CASS4, CCL11, PLCG2, SORL1, NOCT, APOE, SPPL2A
